Paper: PMC3600648
Gene lists read by software from the paper's tables and supplementary files (Rummagene). Names were converted to human gene symbols, whatever the organism studied; row order is not kept.

Column: v1.xml-Table_2-Gene
Genes (10): HMGN5, MAGEA1, MID1IP1, PJA1, DMD, DIAPH2, C1GALT1C1, ANOS1, MAGEA4, SPANXN4
